Paper: PMC4033628
Source: Rummagene, which extracts columns of genes from supplementary tables. Genes are given as human symbols even where the study used another organism, and not in the table's order.

Column: bi500153y.nxml--gene_s
Caption: are heavily sialylated with significant consequences for protein conformation during and after trafficking (Table **4**)  Genes Encoding Proteins Involved in ER and Golgi TraffickingCOG4COG5COG7COG8PTAR1
Genes (5): COG4, COG5, COG7, COG8, PTAR1
